Paper: PMC4083117 (part 1 of 2)
Gene lists read by software from the paper's tables and supplementary files (Rummagene). Names were converted to human gene symbols, whatever the organism studied; row order is not kept.

Column: supp_M113.037176_mcp.M113.037176-2.xlsx-supplemental_Table_S1-Unnamed_1
Caption: Supplemental Data
Genes (5): CDH11, CDH3, NR1H3, RASGRP1, TOM1L1

Column: supp_M113.037176_mcp.M113.037176-2.xlsx-supplemental_Table_S1-Unnamed_2
Caption: Supplemental Data
Genes (8): ADGRG2, ARL4A, ATP9A, CD24, PDZK1IP1, PPIF, TANK, UBA2

Column: supp_M113.037176_mcp.M113.037176-2.xlsx-supplemental_Table_S1-Unnamed_3
Caption: Supplemental Data
Genes (8): CDH11, CDKN2A, DHRS2, DNAJB6, DNM1L, LHFPL6, PDZK1IP1, SH2B3

Column: supp_M113.037176_mcp.M113.037176-2.xlsx-supplemental_Table_S1-Unnamed_4
Caption: Supplemental Data
Genes (7): DHRS2, FARP1, KIF20A, MSLN, NR1H3, RASGRP1, SPON1

Column: supp_M113.037176_mcp.M113.037176-2.xlsx-supplemental_Table_S1-Unnamed_5
Caption: Supplemental Data
Genes (8): ADAM8, ADCY2, FAM3C, FARP1, IGSF6, LRRC17, NET1, PRMT3

Column: supp_M113.037176_mcp.M113.037176-2.xlsx-supplemental_Table_S1-Unnamed_6
Caption: Supplemental Data
Genes (7): CRISP3, DDX39A, EFS, KLK11, MSLN, RASGRP1, VAV3

Column: supp_M113.037176_mcp.M113.037176-2.xlsx-supplemental_Table_S1-Unnamed_7
Caption: Supplemental Data
Genes (8): ABCA8, ABCC4, CDKN1C, IRX5, OPTN, SEC23A, TRIM22, WWP2

Column: supp_M113.037176_mcp.M113.037176-2.xlsx-supplemental_Table_S1-Unnamed_8
Caption: Supplemental Data
Genes (8): BTN3A3, CDKN1B, FAM107A, NET1, PLXNC1, SEMA3C, SPEG, WFDC2

Column: supp_M113.037176_mcp.M113.037176-2.xlsx-supplemental_Table_S1-Unnamed_9
Caption: Supplemental Data
Genes (8): BASP1, DLC1, EFS, LPAR6, NEBL, NET1, WFDC2, WIF1

Column: supp_M113.037176_mcp.M113.037176-2.xlsx-supplemental_Table_S1-Unnamed_10
Caption: Supplemental Data
Genes (7): CD52, CD96, CDKN2A, IFI44, NDRG1, PADI2, SPON1

Column: supp_M113.037176_mcp.M113.037176-2.xlsx-supplemental_Table_S1-Unnamed_11
Caption: Supplemental Data
Genes (8): IFI30, IGSF6, MYL9, NDRG1, NPM3, OLFM1, SCRG1, ST6GALNAC2

Column: supp_M113.037176_mcp.M113.037176-2.xlsx-supplemental_Table_S1-Unnamed_12
Caption: Supplemental Data
Genes (8): CPQ, ECI2, EMG1, LILRB2, OLFM1, OSBPL1A, POSTN, ZBTB18

Column: supp_M113.037176_mcp.M113.037176-2.xlsx-supplemental_Table_S1-Unnamed_13
Caption: Supplemental Data
Genes (7): CDKN2A, IFI44, IGF2BP2, RNASEH2A, SEMA3C, SPON2, VAV3

Column: supp_M113.037176_mcp.M113.037176-2.xlsx-supplemental_Table_S1-Unnamed_14
Caption: Supplemental Data
Genes (8): ADH1B, AGR2, CENPA, CTSC, CXCL13, FBLN5, SORBS1, ZNF267

Column: supp_M113.037176_mcp.M113.037176-2.xlsx-supplemental_Table_S1-Unnamed_15
Caption: Supplemental Data
Genes (8): AGR2, CDC42EP3, CENPA, COL2A1, IFI44, PAIP1, RAB31, TCIRG1

Column: supp_M113.037176_mcp.M113.037176-2.xlsx-supplemental_Table_S1-Unnamed_16
Caption: Supplemental Data
Genes (7): CENPE, COL9A3, IKZF1, OLFM4, P3H4, PAICS, SLC6A14

Column: supp_M113.037176_mcp.M113.037176-2.xlsx-supplemental_Table_S1-Unnamed_17
Caption: Supplemental Data
Genes (6): ADCY7, CENPF, CPM, CXCL13, POSTN, TRIM22

Column: supp_M113.037176_mcp.M113.037176-2.xlsx-supplemental_Table_S1-Unnamed_18
Caption: Supplemental Data
Genes (8): BTN3A3, GNLY, HAPLN1, KHDRBS3, NES, RAD51AP1, SCGB1D2, SERPINA3

Column: supp_M113.037176_mcp.M113.037176-2.xlsx-supplemental_Table_S1-Unnamed_19
Caption: Supplemental Data
Genes (8): BTN2A2, CES1, COL1A1, CRYAB, IFI44L, KHDRBS3, RBCK1, WWP2

Column: supp_M113.037176_mcp.M113.037176-2.xlsx-supplemental_Table_S1-Unnamed_20
Caption: Supplemental Data
Genes (8): CAVIN3, CDC42EP1, COCH, COL1A2, IFITM3, IGF2BP3, IQGAP2, NMU

Column: supp_M113.037176_mcp.M113.037176-2.xlsx-supplemental_Table_S1-Unnamed_21
Caption: Supplemental Data
Genes (8): CD52, COL3A1, DSC3, MAGED2, MRPS30, PTP4A3, SCGB1D2, SLC6A14

Column: supp_M113.037176_mcp.M113.037176-2.xlsx-supplemental_Table_S1-Unnamed_22
Caption: Supplemental Data
Genes (8): CHI3L1, COL4A5, CTSC, FKBP9, IFI30, MLLT11, SLC26A2, WDR3

Column: supp_M113.037176_mcp.M113.037176-2.xlsx-supplemental_Table_S1-Unnamed_23
Caption: Supplemental Data
Genes (8): CHI3L2, COL5A1, E2F5, IQGAP2, NUDT4, SCRG1, TRIM38, TXNL4A

Column: supp_M113.037176_mcp.M113.037176-2.xlsx-supplemental_Table_S1-Unnamed_24
Caption: Supplemental Data
Genes (8): A2M, COL5A2, DBF4, FAM107A, GALNT6, OSBPL1A, SEMA4D, VAMP5

Column: supp_M113.037176_mcp.M113.037176-2.xlsx-supplemental_Table_S1-Unnamed_25
Caption: Supplemental Data
Genes (8): COL10A1, EGLN3, ELF5, HPSE, IFI44, PADI2, SERPINA3, SF3A3

Column: supp_M113.037176_mcp.M113.037176-2.xlsx-supplemental_Table_S1-Unnamed_26
Caption: Supplemental Data
Genes (8): BTG3, COL11A1, COL1A2, CXCL13, EN1, LILRB1, OIP5, PRR4

Column: supp_M113.037176_mcp.M113.037176-2.xlsx-supplemental_Table_S1-Unnamed_27
Caption: Supplemental Data
Genes (8): ADAM28, C1QTNF3, COL2A1, GNLY, KIF2C, LRRC15, SCRG1, SLC29A1

Column: supp_M113.037176_mcp.M113.037176-2.xlsx-supplemental_Table_S1-Unnamed_28
Caption: Supplemental Data
Genes (8): ADM, CKB, CLU, COL3A1, ESRRG, FGL2, IFITM2, UBE2C

Column: supp_M113.037176_mcp.M113.037176-2.xlsx-supplemental_Table_S1-Unnamed_29
Caption: Supplemental Data
Genes (8): ADH1B, CKS1B, COL4A1, CPE, FABP7, IGF2BP2, PSIP1, SMPDL3A

Column: supp_M113.037176_mcp.M113.037176-2.xlsx-supplemental_Table_S1-Unnamed_30
Caption: Supplemental Data
Genes (8): CELF2, CKS2, COL2A1, COL4A2, CRABP2, FBN2, IFI44L, STRAP

Column: supp_M113.037176_mcp.M113.037176-2.xlsx-supplemental_Table_S1-Unnamed_31
Caption: Supplemental Data
Genes (8): COL4A5, COL5A1, CST6, FGFR2, PHB2, PIM2, RPL39L, SLC12A7

Column: supp_M113.037176_mcp.M113.037176-2.xlsx-supplemental_Table_S1-Unnamed_32
Caption: Supplemental Data
Genes (8): BTN3A2, COL5A1, COL5A2, CSTA, CTSC, DKK1, OIP5, SERPINA3

Column: supp_M113.037176_mcp.M113.037176-2.xlsx-supplemental_Table_S1-Unnamed_33
Caption: Supplemental Data
Genes (8): CKS1B, COL5A2, COL6A1, COPA, CORO1A, CSTB, PEG10, VAMP5

Column: supp_M113.037176_mcp.M113.037176-2.xlsx-supplemental_Table_S1-Unnamed_34
Caption: Supplemental Data
Genes (8): ARHGEF9, CHI3L2, CKS2, CLDN4, COL6A2, COL6A3, CTSK, HPSE

Column: supp_M113.037176_mcp.M113.037176-2.xlsx-supplemental_Table_S1-Unnamed_35
Caption: Supplemental Data
Genes (8): CHODL, CLDN3, COL10A1, COL6A3, CXADR, DUSP10, LILRB1, PLCB1

Column: supp_M113.037176_mcp.M113.037176-2.xlsx-supplemental_Table_S1-Unnamed_36
Caption: Supplemental Data
Genes (8): ADAM28, CLDN7, COBL, COL16A1, COL8A2, DCN, FBXL14, GALNT6

Column: supp_M113.037176_mcp.M113.037176-2.xlsx-supplemental_Table_S1-Unnamed_37
Caption: Supplemental Data
Genes (8): AEBP1, COL9A2, COMP, CRABP1, CSRP2, FGL2, FMO2, SP140

Column: supp_M113.037176_mcp.M113.037176-2.xlsx-supplemental_Table_S1-Unnamed_38
Caption: Supplemental Data
Genes (8): COL9A3, CRABP2, CTPS1, DEFB1, FOLR1, LRRC15, SMPDL3A, USP18

Column: supp_M113.037176_mcp.M113.037176-2.xlsx-supplemental_Table_S1-Unnamed_39
Caption: Supplemental Data
Genes (8): CLIC2, COL10A1, CPA3, CRYAB, CXADR, DHCR24, IFI44L, PRAME

Column: supp_M113.037176_mcp.M113.037176-2.xlsx-supplemental_Table_S1-Unnamed_40
Caption: Supplemental Data
Genes (8): CCR1, COL11A1, CPD, CTPS1, DHX9, JAG1, LILRB4, SGK3

Column: supp_M113.037176_mcp.M113.037176-2.xlsx-supplemental_Table_S1-Unnamed_41
Caption: Supplemental Data
Genes (8): ALOX15B, CCR2, COL15A1, CPE, CTSS, DDX11, EGFR, PIM2

Column: supp_M113.037176_mcp.M113.037176-2.xlsx-supplemental_Table_S1-Unnamed_42
Caption: Supplemental Data
Genes (8): BTN3A2, CCR7, COCH, COMP, CSN3, DSP, FRZB, SERPINB1

Column: supp_M113.037176_mcp.M113.037176-2.xlsx-supplemental_Table_S1-Unnamed_43
Caption: Supplemental Data
Genes (8): ADH1B, BTN3A1, CST3, DMD, ELF4, LRRC15, SERHL2, SLC26A2

Column: supp_M113.037176_mcp.M113.037176-2.xlsx-supplemental_Table_S1-Unnamed_44
Caption: Supplemental Data
Genes (7): ADM, CORO1A, CST6, DSC2, DTNA, SLC31A2, SPDEF

Column: supp_M113.037176_mcp.M113.037176-2.xlsx-supplemental_Table_S1-Unnamed_45
Caption: Supplemental Data
Genes (8): BAMBI, CP, CREBL2, CSTA, DSC3, EFNA4, F3, PSIP1

Column: supp_M113.037176_mcp.M113.037176-2.xlsx-supplemental_Table_S1-Unnamed_46
Caption: Supplemental Data
Genes (8): ADRA2A, CRABP1, CSF2RB, DSG2, ELF5, FAP, GATA6, MAP4K1

Column: supp_M113.037176_mcp.M113.037176-2.xlsx-supplemental_Table_S1-Unnamed_47
Caption: Supplemental Data
Genes (8): APOBEC3A, CRYAB, CSN3, CX3CR1, DSP, EHF, FBLN1, SP140

Column: supp_M113.037176_mcp.M113.037176-2.xlsx-supplemental_Table_S1-Unnamed_48
Caption: Supplemental Data
Genes (8): CSPG4, CST6, CYB5A, E2F3, EN1, FHL2, PCOLCE2, USP18

Column: supp_M113.037176_mcp.M113.037176-2.xlsx-supplemental_Table_S1-Unnamed_49
Caption: Supplemental Data
Genes (8): CKAP2, CSRP1, CSTA, CYP1B1, E2F5, SLC29A1, SULF1, VSIG4

Column: supp_M113.037176_mcp.M113.037176-2.xlsx-supplemental_Table_S1-Unnamed_50
Caption: Supplemental Data
Genes (8): AK2, CSRP2, CTSS, DCN, ECT2, FOSL2, KCTD12, OPLAH

Column: supp_M113.037176_mcp.M113.037176-2.xlsx-supplemental_Table_S1-Unnamed_51
Caption: Supplemental Data
Genes (8): AKR1C1, ALOX5, CCN2, CKS2, CYB5A, EIF4EBP1, EPHB3, GHR

Column: supp_M113.037176_mcp.M113.037176-2.xlsx-supplemental_Table_S1-Unnamed_52
Caption: Supplemental Data
Genes (8): AKR1C2, ALAS1, CLU, CXADR, CYBB, ELF5, GPM6B, PANX1

Column: supp_M113.037176_mcp.M113.037176-2.xlsx-supplemental_Table_S1-Unnamed_53
Caption: Supplemental Data
Genes (7): ABCA3, AEBP1, CDH19, CLIC2, CYP1B1, FGF13, KLK5

Column: supp_M113.037176_mcp.M113.037176-2.xlsx-supplemental_Table_S1-Unnamed_54
Caption: Supplemental Data
Genes (8): CCR1, CYP2J2, DEFB1, DYNC1I1, EZH2, FGFR2, GRB14, MXRA5

Column: supp_M113.037176_mcp.M113.037176-2.xlsx-supplemental_Table_S1-Unnamed_55
Caption: Supplemental Data
Genes (8): CCR2, COCH, CYP4B1, DPYSL2, FANCG, GALNT2, H1-2, ZHX2

Column: supp_M113.037176_mcp.M113.037176-2.xlsx-supplemental_Table_S1-Unnamed_56
Caption: Supplemental Data
Genes (8): BTBD3, CCR7, DEFB1, DMD, EGFL6, FEN1, H2AC8, JAG1

Column: supp_M113.037176_mcp.M113.037176-2.xlsx-supplemental_Table_S1-Unnamed_57
Caption: Supplemental Data
Genes (8): COCH, CRABP2, DSC2, FGFR2, H2BC5, KRT23, SLC26A3, TPX2

Column: supp_M113.037176_mcp.M113.037176-2.xlsx-supplemental_Table_S1-Unnamed_58
Caption: Supplemental Data
Genes (7): CREBL2, DHCR24, DSC3, DZIP1, FOXM1, HMGCS2, RAI14

Column: supp_M113.037176_mcp.M113.037176-2.xlsx-supplemental_Table_S1-Unnamed_59
Caption: Supplemental Data
Genes (8): CSF1R, DOCK2, DSG1, DSG2, GATA3, HOXA9, PEG10, SEPHS1

Column: supp_M113.037176_mcp.M113.037176-2.xlsx-supplemental_Table_S1-Unnamed_60
Caption: Supplemental Data
Genes (7): BRINP3, CSF2RA, DPT, DSG3, GBP2, NFASC, RPIA

Column: supp_M113.037176_mcp.M113.037176-2.xlsx-supplemental_Table_S1-Unnamed_61
Caption: Supplemental Data
Genes (7): ARHGEF9, CSF2RB, DPYD, DSP, DUSP1, GREM1, TPX2

Column: supp_M113.037176_mcp.M113.037176-2.xlsx-supplemental_Table_S1-Unnamed_62
Caption: Supplemental Data
Genes (6): COBL, CSTA, DUSP4, SLC26A2, STEAP1, TUBB2B

Column: supp_M113.037176_mcp.M113.037176-2.xlsx-supplemental_Table_S1-Unnamed_63
Caption: Supplemental Data
Genes (8): CTSH, DUSP5, DUSP6, EDNRA, FOXM1, GJA1, IGFBP2, TRIM2

Column: supp_M113.037176_mcp.M113.037176-2.xlsx-supplemental_Table_S1-Unnamed_64
Caption: Supplemental Data
Genes (7): CELSR2, CTSS, EFNB2, EIF5A, LYPD3, OBSL1, PEG10

Column: supp_M113.037176_mcp.M113.037176-2.xlsx-supplemental_Table_S1-Unnamed_65
Caption: Supplemental Data
Genes (7): A2M, AIF1, CTSW, EGFR, GNA15, NUP205, TRAM1

Column: supp_M113.037176_mcp.M113.037176-2.xlsx-supplemental_Table_S1-Unnamed_66
Caption: Supplemental Data
Genes (7): APOBEC3A, CYBA, EGR1, ELF5, LRRC8B, NUP160, SFN

Column: supp_M113.037176_mcp.M113.037176-2.xlsx-supplemental_Table_S1-Unnamed_67
Caption: Supplemental Data
Genes (7): AHR, CYBB, EN1, EVI2A, NCAPH, PYCARD, SCRIB

Column: supp_M113.037176_mcp.M113.037176-2.xlsx-supplemental_Table_S1-Unnamed_68
Caption: Supplemental Data
Genes (8): CXCL1, CYLD, DDAH1, EGR3, ENO2, EVI2B, GPR161, IGL

Column: supp_M113.037176_mcp.M113.037176-2.xlsx-supplemental_Table_S1-Unnamed_69
Caption: Supplemental Data
Genes (8): ALDH1A1, CYP1B1, ELN, EPHB3, ERO1A, HEY1, IL12RB2, TRIM29

Column: supp_M113.037176_mcp.M113.037176-2.xlsx-supplemental_Table_S1-Unnamed_70
Caption: Supplemental Data
Genes (8): ALDH2, ANXA1, DCK, EPS8, ETV5, GTPBP4, ITGA6, SGK3

Column: supp_M113.037176_mcp.M113.037176-2.xlsx-supplemental_Table_S1-Unnamed_71
Caption: Supplemental Data
Genes (8): ANXA3, CDC42EP4, DOCK2, ESRRG, FABP4, FASN, ITPKB, MAFF

Column: supp_M113.037176_mcp.M113.037176-2.xlsx-supplemental_Table_S1-Unnamed_72
Caption: Supplemental Data
Genes (8): ALCAM, CFH, DPYD, FBLN2, FBP1, GABRP, IVD, PDSS1

Column: supp_M113.037176_mcp.M113.037176-2.xlsx-supplemental_Table_S1-Unnamed_73
Caption: Supplemental Data
Genes (8): E2F5, F3, FBN1, FCER1G, HSPB1, KIT, ORC3, TMEM158

Column: supp_M113.037176_mcp.M113.037176-2.xlsx-supplemental_Table_S1-Unnamed_74
Caption: Supplemental Data
Genes (8): AIF1, CLIC4, FABP4, FCGR1A, FGFR1, KRT15, RAB38, TNC

Column: supp_M113.037176_mcp.M113.037176-2.xlsx-supplemental_Table_S1-Unnamed_75
Caption: Supplemental Data
Genes (8): FBN1, FCGR2B, FGFR3, GSPT2, ID1, KRT23, KRT81, SERPINB1

Column: supp_M113.037176_mcp.M113.037176-2.xlsx-supplemental_Table_S1-Unnamed_76
Caption: Supplemental Data
Genes (8): AMD1, ELF4, FBN2, FCGR3B, FGFR2, ID3, KIF4A, LALBA

Column: supp_M113.037176_mcp.M113.037176-2.xlsx-supplemental_Table_S1-Unnamed_77
Caption: Supplemental Data
Genes (8): ALDH3B2, APOBEC3A, EFEMP1, FHL1, GABRP, GBP1, IFI27, LBP

Column: supp_M113.037176_mcp.M113.037176-2.xlsx-supplemental_Table_S1-Unnamed_78
Caption: Supplemental Data
Genes (8): CKAP2, EN1, FCER1A, FHL2, IFIT1, LPL, RAD54B, TFEC

Column: supp_M113.037176_mcp.M113.037176-2.xlsx-supplemental_Table_S1-Unnamed_79
Caption: Supplemental Data
Genes (8): AGO2, ALDH3B2, BAMBI, BTBD3, DKK1, EVI2A, IFNGR1, MAGEA3

Column: supp_M113.037176_mcp.M113.037176-2.xlsx-supplemental_Table_S1-Unnamed_80
Caption: Supplemental Data
Genes (8): AMIGO2, EPB41L3, EVI2B, FHL1, MAGEA6, SHANK2, TMEM158, TNFRSF21

Column: supp_M113.037176_mcp.M113.037176-2.xlsx-supplemental_Table_S1-Unnamed_81
Caption: Supplemental Data
Genes (6): ADAMDEC1, ALDH2, ASPM, IGFBP3, MAGEA12, NID2

Column: supp_M113.037176_mcp.M113.037176-2.xlsx-supplemental_Table_S1-Unnamed_82
Caption: Supplemental Data
Genes (8): CXCL8, DIP2C, FCER1G, FKBP1B, MAOB, NAT9, TBC1D9, TMEM97

Column: supp_M113.037176_mcp.M113.037176-2.xlsx-supplemental_Table_S1-Unnamed_83
Caption: Supplemental Data
Genes (8): ART3, DKK1, FCGR1A, GPD1L, GRB14, INHBA, PHGDH, STK38L

Column: supp_M113.037176_mcp.M113.037176-2.xlsx-supplemental_Table_S1-Unnamed_84
Caption: Supplemental Data
Genes (7): FCGR2A, ITGAV, MEF2C, PALLD, PDZD2, SACS, TMEM14A

Column: supp_M113.037176_mcp.M113.037176-2.xlsx-supplemental_Table_S1-Unnamed_85
Caption: Supplemental Data
Genes (8): CAND2, EHF, FCGR2B, ITGB6, JADE2, MFGE8, MRPL13, TNIK

Column: supp_M113.037176_mcp.M113.037176-2.xlsx-supplemental_Table_S1-Unnamed_86
Caption: Supplemental Data
Genes (8): FCGR3B, KRT5, PEG10, SCGB2A1, SLC43A3, TDRD7, USP21, ZNF423

Column: supp_M113.037176_mcp.M113.037176-2.xlsx-supplemental_Table_S1-Unnamed_87
Caption: Supplemental Data
Genes (8): ATAD2, FGR, FLNA, GPD1L, KRT6B, MYBL1, QPRT, STK39

Column: supp_M113.037176_mcp.M113.037176-2.xlsx-supplemental_Table_S1-Unnamed_88
Caption: Supplemental Data
Genes (8): ARHGAP45, DTX4, FLNB, GPX7, KRT14, MRPL15, MYBPC1, TFEC

Column: supp_M113.037176_mcp.M113.037176-2.xlsx-supplemental_Table_S1-Unnamed_89
Caption: Supplemental Data
Genes (8): ADGRL2, GSTA4, IFT81, KLRK1, KRT16, NFIB, RIGI, SULF1

Column: supp_M113.037176_mcp.M113.037176-2.xlsx-supplemental_Table_S1-Unnamed_90
Caption: Supplemental Data
Genes (8): ARHGEF9, FMO5, FNBP1, GPSM2, KRT17, LY96, NPY1R, RACGAP1

Column: supp_M113.037176_mcp.M113.037176-2.xlsx-supplemental_Table_S1-Unnamed_91
Caption: Supplemental Data
Genes (7): ALOX5, ATP2A3, FMOD, GSTP1, KRT19, PLCB1, SCHIP1

Column: supp_M113.037176_mcp.M113.037176-2.xlsx-supplemental_Table_S1-Unnamed_92
Caption: Supplemental Data
Genes (8): ALOX5AP, H2AC8, LCN2, MSH6, NRTN, PHLPP1, RFTN1, ZFPM2

Column: supp_M113.037176_mcp.M113.037176-2.xlsx-supplemental_Table_S1-Unnamed_93
Caption: Supplemental Data
Genes (8): GPSM2, HEY1, HMGB2, IFIT5, LOX, NTRK2, PLCL2, TRIM2

Column: supp_M113.037176_mcp.M113.037176-2.xlsx-supplemental_Table_S1-Unnamed_94
Caption: Supplemental Data
Genes (7): ALOX15B, FOS, GPR161, HMGA1, LOXL1, ORM1, PSAT1

Column: supp_M113.037176_mcp.M113.037176-2.xlsx-supplemental_Table_S1-Unnamed_95
Caption: Supplemental Data
Genes (8): FOLR1, HDAC2, HSPA1B, JADE2, LOXL2, PAX6, RAB38, SERHL2

Column: supp_M113.037176_mcp.M113.037176-2.xlsx-supplemental_Table_S1-Unnamed_96
Caption: Supplemental Data
Genes (8): BIRC5, FLRT3, FYB1, HELLS, LUM, MACF1, PCP4, SMCHD1

Column: supp_M113.037176_mcp.M113.037176-2.xlsx-supplemental_Table_S1-Unnamed_97
Caption: Supplemental Data
Genes (7): FLRT2, HMMR, IFI6, TACSTD2, TDRD7, TRIM29, VGLL1

Column: supp_M113.037176_mcp.M113.037176-2.xlsx-supplemental_Table_S1-Unnamed_98
Caption: Supplemental Data
Genes (7): ALOX15B, ARHGAP45, ENPP1, G6PD, GABBR1, MAF, PRMT1

Column: supp_M113.037176_mcp.M113.037176-2.xlsx-supplemental_Table_S1-Unnamed_99
Caption: Supplemental Data
Genes (7): BIRC5, FPR1, FRZB, GABRE, GABRP, GPRC5B, MDK

Column: supp_M113.037176_mcp.M113.037176-2.xlsx-supplemental_Table_S1-Unnamed_100
Caption: Supplemental Data
Genes (8): HSPD1, JCHAIN, ME1, PEG3, QPCT, RIGI, SERHL2, TNFAIP8

Column: supp_M113.037176_mcp.M113.037176-2.xlsx-supplemental_Table_S1-Unnamed_101
Caption: Supplemental Data
Genes (7): ACKR1, BAMBI, IFRD1, LY96, MEST, PLCB4, SAMHD1

Column: supp_M113.037176_mcp.M113.037176-2.xlsx-supplemental_Table_S1-Unnamed_102
Caption: Supplemental Data
Genes (8): APOL2, BCL11A, EGFL6, GABRE, IGL, ILF2, MET, WWTR1

Column: supp_M113.037176_mcp.M113.037176-2.xlsx-supplemental_Table_S1-Unnamed_103
Caption: Supplemental Data
Genes (8): ABCA12, ALOX5, FXYD6, IL12RB2, KIT, KRT23, QPCT, SCGB2A2

Column: supp_M113.037176_mcp.M113.037176-2.xlsx-supplemental_Table_S1-Unnamed_104
Caption: Supplemental Data
Genes (7): ALOX5AP, GATA3, ILF2, KIF11, MMP1, SPDEF, ZBTB20

Column: supp_M113.037176_mcp.M113.037176-2.xlsx-supplemental_Table_S1-Unnamed_105
Caption: Supplemental Data
Genes (8): EHF, GCNT1, H2BC12L, IFIT5, IMPA2, KRT5, MMP2, PARM1

Column: supp_M113.037176_mcp.M113.037176-2.xlsx-supplemental_Table_S1-Unnamed_106
Caption: Supplemental Data
Genes (8): CXCL10, FUCA1, GBP1, GJA1, KRT6B, MMP3, MOXD1, PON3

Column: supp_M113.037176_mcp.M113.037176-2.xlsx-supplemental_Table_S1-Unnamed_107
Caption: Supplemental Data
Genes (8): ABCA12, ACAT2, DKK3, FYB1, GBP2, ITGA6, MMP11, UGT2B28

Column: supp_M113.037176_mcp.M113.037176-2.xlsx-supplemental_Table_S1-Unnamed_108
Caption: Supplemental Data
Genes (8): FYN, GAS6, GCH1, IRF6, MMP12, PCSK1N, POU2AF1, STMN1

Column: supp_M113.037176_mcp.M113.037176-2.xlsx-supplemental_Table_S1-Unnamed_109
Caption: Supplemental Data
Genes (8): BSPRY, CKAP2, GEM, GPM6B, IFI6, ITPKB, LBR, MX1

Column: supp_M113.037176_mcp.M113.037176-2.xlsx-supplemental_Table_S1-Unnamed_110
Caption: Supplemental Data
Genes (8): ATP1B1, CAVIN1, GABRP, GGT1, IVD, LDHB, PRELP, STEAP1

Column: supp_M113.037176_mcp.M113.037176-2.xlsx-supplemental_Table_S1-Unnamed_111
Caption: Supplemental Data
Genes (8): GCA, GHR, GPX7, IL17RB, KCNN4, LRP6, NNMT, STEAP1

Column: supp_M113.037176_mcp.M113.037176-2.xlsx-supplemental_Table_S1-Unnamed_112
Caption: Supplemental Data
Genes (8): GJA1, KRT15, LAMP3, MAD2L1, P2RY2, PRKAR2B, TFCP2L1, TNFAIP8

Column: supp_M113.037176_mcp.M113.037176-2.xlsx-supplemental_Table_S1-Unnamed_113
Caption: Supplemental Data
Genes (8): KRT19, LMO3, LRP12, LYPD3, MAGOH, SAMHD1, TCEAL9, TJP3

Column: supp_M113.037176_mcp.M113.037176-2.xlsx-supplemental_Table_S1-Unnamed_114
Caption: Supplemental Data
Genes (8): ADAMDEC1, CDH19, DACT1, EGFL6, KRT81, MBP, PRPSAP1, SCHIP1

Column: supp_M113.037176_mcp.M113.037176-2.xlsx-supplemental_Table_S1-Unnamed_115
Caption: Supplemental Data
Genes (8): CCDC69, CHPT1, CXCL2, GLRX, LCN2, LMCD1, MCM7, SNX7

Column: supp_M113.037176_mcp.M113.037176-2.xlsx-supplemental_Table_S1-Unnamed_116
Caption: Supplemental Data
Genes (8): ACTR3B, CALML5, GLUL, GUCY1A1, HOXC6, LIMK2, MDK, PTPN22

Column: supp_M113.037176_mcp.M113.037176-2.xlsx-supplemental_Table_S1-Unnamed_117
Caption: Supplemental Data
Genes (8): FADS1, GATA3, GM2A, GUCY1B1, HOXC10, ME2, PFKP, PTCH1

Column: supp_M113.037176_mcp.M113.037176-2.xlsx-supplemental_Table_S1-Unnamed_118
Caption: Supplemental Data
Genes (8): GBP1, GNAS, HMGCS2, LY6E, MEST, PI3, TNC, TTYH1

Column: supp_M113.037176_mcp.M113.037176-2.xlsx-supplemental_Table_S1-Unnamed_119
Caption: Supplemental Data
Genes (8): FOXA1, GBP2, GPR18, ID4, LYN, MLF1, NDRG2, SERPINB5

Column: supp_M113.037176_mcp.M113.037176-2.xlsx-supplemental_Table_S1-Unnamed_120
Caption: Supplemental Data
Genes (8): ACACB, AMIGO2, ELAPOR1, GCH1, MKNK2, MMP7, PLAT, TACSTD2

Column: supp_M113.037176_mcp.M113.037176-2.xlsx-supplemental_Table_S1-Unnamed_121
Caption: Supplemental Data
Genes (8): CKAP2, HOXA5, IGF1R, MXI1, NCOR2, PLAU, PTX3, TM4SF1

Column: supp_M113.037176_mcp.M113.037176-2.xlsx-supplemental_Table_S1-Unnamed_122
Caption: Supplemental Data
Genes (8): FXYD3, HOXA9, IGFBP2, LAT, MAD2L1, MYC, PLEKHB1, PYCARD

Column: supp_M113.037176_mcp.M113.037176-2.xlsx-supplemental_Table_S1-Unnamed_123
Caption: Supplemental Data
Genes (8): BCL2A1, CXCL1, HOXA10, IGFBP5, LAMP3, MB, MYO10, PLOD2

Column: supp_M113.037176_mcp.M113.037176-2.xlsx-supplemental_Table_S1-Unnamed_124
Caption: Supplemental Data
Genes (8): CXCL2, HOXB2, IGFBP7, MCM3, NAP1L1, PLP2, ST6GALNAC4, TNFRSF17

Column: supp_M113.037176_mcp.M113.037176-2.xlsx-supplemental_Table_S1-Unnamed_125
Caption: Supplemental Data
Genes (8): ADAMDEC1, BLNK, CCN1, HPGD, MCM4, NASP, PLS3, RYR1

Column: supp_M113.037176_mcp.M113.037176-2.xlsx-supplemental_Table_S1-Unnamed_126
Caption: Supplemental Data
Genes (8): APOBEC3C, APP, ART3, HSD17B2, NDUFA9, PLSCR1, S100A1, SNX10

Column: supp_M113.037176_mcp.M113.037176-2.xlsx-supplemental_Table_S1-Unnamed_127
Caption: Supplemental Data
Genes (8): AQP1, BRINP3, GPR171, GPR87, MAT2B, MFGE8, NEK2, S100B

Column: supp_M113.037176_mcp.M113.037176-2.xlsx-supplemental_Table_S1-Unnamed_128
Caption: Supplemental Data
Genes (8): CCL19, GLRX, GZMH, ID1, IMPA2, MGP, NFIB, RIN2

Column: supp_M113.037176_mcp.M113.037176-2.xlsx-supplemental_Table_S1-Unnamed_129
Caption: Supplemental Data
Genes (8): CXCL9, GLUL, GZMA, ID3, INHBA, NONO, PPIC, SFRP1

Column: supp_M113.037176_mcp.M113.037176-2.xlsx-supplemental_Table_S1-Unnamed_130
Caption: Supplemental Data
Genes (8): ASPN, CFI, GPR18, GZMB, INHBB, MSH2, OCA2, TMPRSS3

Column: supp_M113.037176_mcp.M113.037176-2.xlsx-supplemental_Table_S1-Unnamed_131
Caption: Supplemental Data
Genes (8): ASS1, GZMK, ISLR, NCOR2, ODC1, PALMD, ST8SIA1, TUBB2B

Column: supp_M113.037176_mcp.M113.037176-2.xlsx-supplemental_Table_S1-Unnamed_132
Caption: Supplemental Data
Genes (8): HCK, HDGFL3, IGF1, KCNMB1, MUC1, PPL, SIX3, TMEM176B

Column: supp_M113.037176_mcp.M113.037176-2.xlsx-supplemental_Table_S1-Unnamed_133
Caption: Supplemental Data
Genes (8): AMIGO2, GMNN, HCLS1, KCNN4, MOCOS, MX1, PYCARD, SLC1A4

Column: supp_M113.037176_mcp.M113.037176-2.xlsx-supplemental_Table_S1-Unnamed_134
Caption: Supplemental Data
Genes (8): CLEC2D, DERA, IGF2, KRT5, MYBL1, NCKAP1L, TMEM45A, ZBTB10

Column: supp_M113.037176_mcp.M113.037176-2.xlsx-supplemental_Table_S1-Unnamed_135
Caption: Supplemental Data
Genes (8): BLNK, GALNT10, HLA-B, IGFBP4, JPT1, KCTD14, KRT6B, MYC

Column: supp_M113.037176_mcp.M113.037176-2.xlsx-supplemental_Table_S1-Unnamed_136
Caption: Supplemental Data
Genes (8): GNG12, HLA-C, HSPA14, ICOS, IL1R1, KRT14, NEK2, SOX10
